Paper: PMC13152831
Gene lists read by software from the paper's tables and supplementary files (Rummagene). Names were converted to human gene symbols, whatever the organism studied; row order is not kept.

Column: Table1.xlsx-TableS2-Table_S2_Characteristic_gene_expression_profiles_of_various_cell_types_in_the_GSE159677_dataset
Genes (2013): GUCY1A1, ABCA1, CRIP1, COL3A1, NICOL1, CDO1, RPS27L, EXOSC8, RIPOR2, LOXL1, BLVRA, TGFBR3, GNG5, TMEM176B, LDB2, TMED5, TNFSF10, ICA1, CD84, BIN2, HPGD, CDKN1B, SOX4, ATF3, VGLL4, PLIN3, H3-3A, KTN1, MGST2, CDC42SE2, KIFAP3, CTSH, FXYD6, OAS1, CKB, IGFBP3, JDP2, PITPNA, CHPT1, CCL2, DUSP5, TCEAL9, SOD3, ASAP1, SERPINB6, SELENOK, RBM38, HSPB1, LACTB, EIF1AY, HLA-DRB5, MYO9B, TSHZ2, COL1A1, TMBIM1, NME4, KLF4, ADAM9, LY96, MALL, SOCS1, CD70, C1GALT1C1, DUSP6, ORAI1, MXI1, FKBP9, NUDT4, ITM2C, SAT1, ASGR1, HTRA1, NFIX, CHMP3, CD37, HCST, DOCK2, SLC31A2, ITGA10, LYSET, PEA15, RORA, MX2, SAMD3, CTSK, ARHGAP24, DDR2, P4HTM, PLK3, PIP4P2, LRRFIP2, PTPRB, FBN1, ECM2, C9orf72, TJP1, RAB34, MVB12A, LGALS1, CD81, CLEC14A, WAS, CYTH4, TNIK, NCOA4, SPIB, IQGAP2, IER3, SLCO2A1, SCPEP1, NFKBIZ, SYNGR2, CD160, CLN5, RALA, SLC40A1, C1QB, ANXA1, ITPR2, CIAO2A, CNN1, ID1, SLC66A2, LUM, MYH10, CYYR1, ICAM2, LAMA4, CRYAB, UBE2D1, PTPRE, RND3, CCN1, IL33, TCIRG1, PRELP, GPCPD1, CALHM2, SORBS1, IL2RB, ABCA6, PARP1, SLPI, EFHD2, ARPC5L, ENO1, GPR146, MAPK11, GIMAP6, APOE, FLNA, CSNK1D, ACOT9, MAGED2, EMILIN2, SLA, AHCYL1, VAMP5, BLOC1S1, GBP4, RAB27B, WWTR1, PTGS1, A4GALT, RFK, OSBPL8, CP, C1orf54, RSU1, ROBO4, SEC14L1, GCSAML, LAPTM4A, C1QC, CRTAC1, CKS1B, CARD16, G3BP2, CD55, ANTXR1, P4HA2, RASIP1, SLC8A1, RNF125, LEPROT, UBE2F, ATRAID, SNN, ATP6AP1, TIMP3, MNDA, GNPTG, MCUB, MACROH2A1, LTA4H, CYB5R1, LGALS3BP, CD36, AKAP13, GATA2, STXBP2, RHOH, TALDO1, CD247, AEBP1, DNAJB4, LIMD2, HLA-DRA, CCDC88A, LAPTM5, GINM1, FTH1, CD300A, IFI27, HSPH1, TMEM91, PHLDA3, AKR1A1, TSPYL1, SNRPN, CDKN2D, FADS3, APOLD1, HERPUD1, MT2A, MXRA7, ATP8B1, RAB5C, DUSP23, NLRP3, CCL3L1, TMED3, ZEB2, NUCB2, BAG3, FCGR2B, MAPK3, EZR, TPST2, BAZ2B, NCKAP1, FBXO32, MZT2A, PTN, LDAF1, S100A6, PPP2CB, DPT, MSX1, MT1M, PDLIM1, PPP1R2, NR2F2, SNX7, ZFYVE16, MMP23B, FEZ2, HEG1, DNAJB9, TYROBP, CPNE8, ADAMTS5, SRSF6, FCER1A, EVA1B, TFRC, PLAAT3, CBR1, YPEL2, CEBPB, BTG2, TPM1, CAV2, CCDC3, PAK1, RNF181, F2R, FSTL1, NRGN, CNDP2, CYP2E1, PPP1CB, KLRG1, CD4, JPT1, CHST12, LILRB4, YIPF2, WTIP, EBF1, NTRK2, SYNM, KIT, SAMHD1, INHBA, HMOX1, FAM114A1, TCF7L2, MATK, P2RX4, GPNMB, MKNK1, RNASE6, LPP, PDK4, UACA, AGT, SYK, FNDC3B, TIMP2, ITGAV, DTWD1, CRTAP, LIMCH1, BLVRB, MAPK1, FYB1, MEDAG, ERO1A, LDHB, RNF144B, KLRC1, TAMALIN, EIF4EBP1, ANXA4, RDX, PDE5A, TGFB1I1, CCR7, RARRES2, ETV6, LMO4, GRN, CTSF, C2CD4B, GGT5, SHTN1, GNG12, TRMT1, AK3, ZC3HAV1, SDS, UNC93B1, TCEAL3, NCKAP1L, MYL6B, NR4A2, TENT5C, PLAC9, PSMB5, COTL1, BID, MXD1, TMEM204, FCRLA, PRDM1, AKR1C3, RCSD1, ADGRF5, RHOQ, COXFA4L3, PLCG2, CFD, CAVIN3, CREM, ID3, SNX2, KIAA0930, GPR34, NABP1, NCF4, SYNRG, RPL36AL, COL4A1, GOLM2, ODC1, RNASEH2B, SEPTIN1, CD52, TREM2, NRP1, TFG, DPYSL3, TNFAIP2, RAB32, CD53, BCL11A, ADAM15, FSCN1, DPYD, ID4, EI24, NUPR1, SCOC, RNF11, CSTA, DIXDC1, ACKR1, FZD4, ARL4C, CAVIN1, TRAF3IP3, HLA-DPB1, SVIL, SLC45A3, LARP6, XCL1, IFI44L, HDAC7, JAM2, CCR1, CLEC7A, VSIG4, IFNGR2, AR, COPS7A, SRGN, SRA1, VAT1, SMYD3, HAVCR2, BCL2A1, FHL2, TPSAB1, LPCAT2, COL6A2, PLSCR4, NEDD9, CCL4L2, CDKN1C, APBB1IP, APOC1, AAK1, CNRIP1, CDC42EP5, ARHGAP21, VMP1, LAMC1, LILRB2, LIMS2, CSGALNACT1, LEO1, CYRIA, PDLIM7, SMIM3, CTDSPL, C21orf91, VMO1, MAP3K11, CIBAR1, RASA4, MSRB3, ENTPD1, NAIP, HLA-DQA2, RPS27, NAMPT, SLC25A4, SLC44A2, VAMP8, ZFYVE21, F10, ECE1, PID1, LGALS3, TAF1D, ANO6, NFIA, SELL, PTPRM, SAMSN1, SYTL3, TMEM273, ATP6V0D1, LUZP1, UCP2, STX6, SMAP2, NES, ZFHX3, NAGK, GRINA, NUMB, HLA-F, BDH2, F3, PLPP3, COL18A1, SLC16A3, TTLL7, MAOB, OCIAD2, COBLL1, FABP5, AIG1, ARPC1A, RSRP1, LIMA1, SPECC1, RBFOX2, NUDT16, RERG, RCN3, HSP90B1, TSC22D1, ADAM17, HDDC2, ADGRL4, EMB, JAM3, CCN2, CCL14, EGFL7, GIMAP7, FUCA2, PLXDC2, CXCL8, CD93, MAPRE1, SH3BP5, CRBN, ANG, ITGA6, MMP2, NAPRT, PPP1R15A, ANKRD12, VEGFA, LRRC25, IL10RA, MAP1LC3A, HEXB, MYD88, PRDM2, SYNPO, IL13RA1, UAP1, MS4A4A, VMA21, MYL6, RBPMS, C12orf57, TRAT1, NQO2, FLT1, CD79B, MT1E, C1QTNF1, REEP3, EMP1, GAMT, PLD3, CALB2, YBX3, MSR1, SNX5, CDC50A, SNTA1, JMJD8, LBH, CYLD, HES4, PARVG, DAB2, RHOC, SAV1, SOCS3, COL1A2, PINK1, ADGRE2, TRIM47, THBD, CBX6, TLN1, EFCAB14, RNF19A, PLSCR1, RASSF4, STOM, RANBP2, PTPN6, SQSTM1, CFH, EPS8, BACE2, CD48, RHOBTB3, SPRY1, DDIT4, TKT, LAT, SELENOP, AOC3, FEZ1, NT5C3B, SYNE1, CRYBG3, DKK3, BTK, UBALD2, GNA13, TNFAIP1, KCNMA1, MXRA8, CSGALNACT2, AOPEP, CORO1A, NFIL3, COLGALT1, DCTN2, WDR13, PMP22, LAMB2, HIF1A, APMAP, FUOM, SH2D1A, RGS2, CRIM1, EFEMP2, SULF1, EFNA1, RUNX1T1, FLOT1, GRB2, HCK, GLUL, KDELR3, FKBP15, KRT86, SEPTIN11, HLA-DPA1, ANKRD28, GATA6, SNX10, IL1R1, PABPC4, MPEG1, ARPC5, RUNX1, ICAM3, MOCS2, PPIF, ZBTB16, HERC2, RAB10, SORBS3, CYRIB, GJA1, TNFSF14, RILPL2, IRAK3, CLEC12A, GAS1, CLTC, C5AR1, ACSL3, FCGRT, EDIL3, FCGR1A, LILRB1, MARCO, SLC41A3, BRI3, TIE1, CPVL, CISD2, ALCAM, GCA, NCF1, GNPDA1, LCK, IFT25, TGFB1, YES1, PLBD1, HLA-DQB1, SLC15A3, EID1, TXNIP, P2RY13, GARRE1, MBD4, PLEKHM2, LXN, ACTN4, PDE1A, SDCBP, NPL, PBXIP1, RAMP2, PLAT, MGST1, FKBP7, NDUFS4, PLK2, PODXL, A2M, FKBP10, ACTG2, LYL1, GUCY1B1, PGM5, AAMDC, GAS6, TCEAL4, RAPGEF5, CTSW, TNFSF13B, ENG, ABCD4, ALDH1A1, HLA-DMA, TANK, APLP2, HHEX, KLF9, TCEAL1, CD68, DYNC1I2, SLFN5, PLS3, RBMS3, CALU, NAA10, PLIN2, PLEKHB2, TMEM14A, PAXX, HBEGF, SFRP2, CPQ, HYI, TMEM106B, ISYNA1, FCGR2A, CD3D, CPEB4, PTPN7, BEX3, C9orf78, ELN, HEBP1, C1orf122, FRA10AC1, CORO1B, FNBP1L, TCEA2, RPS3, PRDX4, PLAGL1, ACSL4, LTBP4, ELL2, MS4A2, TPM2, PPP1R15B, DHRS3, AKAP1, GK, GALK1, TAGLN, SELENOM, CERCAM, IGFBP5, ICAM1, MYOF, PARVB, ZNRF1, ARL8B, MAP3K8, GCC2, GNA15, ACADVL, C1QA, GPX8, SLC43A2, HOMER3, MSRB2, LAIR1, CLEC2B, LMAN1, RPL28, ATP1B3, TSPAN4, GLIPR2, CNN3, LIF, BHLHE40, BCKDK, PRAF2, LST1, FXYD1, ITM2A, PLEKHA4, LMCD1, BMP2K, RGS16, HACD3, PDGFRL, TM4SF18, LILRB3, SERPING1, THY1, SP110, EHD4, OTUD1, TWIST1, PTGS2, FAM3C, FGFR1, NAGA, ITGA4, IKZF1, GGCT, OLFM1, TMEM243, HDLBP, DPYSL2, BCL2, SNX29, RBM47, MAGEH1, MAPK6, COL8A1, SPATS2L, PLEK, MRPL32, ATG3, LAMTOR2, AZIN1, SLIT3, ARHGAP9, ARID5A, SLBP, MAP9, IL32, CCND3, ACAT1, KLF13, LAT2, NRP2, IRF1, SNCG, NENF, RGS3, PILRA, ABHD5, CEBPD, CSRP1, ALAS1, ADRB2, PLA2G7, GZMK, TMEM255B, EPB41L3, FRZB, TMEM47, ACKR3, AHR, NAAA, CCPG1, ECSCR, GZMH, RGS5, PAG1, EML4, H2AJ, FCN1, VEGFB, TAGAP, CPXM2, OLR1, MSRA, C1S, TCN2, TEK, C16orf54, MS4A6A, NPDC1, C1QTNF2, LRMDA, PODN, ASPH, SNX9, HNMT, SMCO4, APOBEC3C, CTSA, RNF149, LRRC17, TMEM154, ARHGAP26, SMIM31, ASAH1, CD14, FABP4, LMNA, CNOT6L, TLE5, ADPGK, IFI30, CPM, SPNS2, EFEMP1, DIPK2B, PALMD, MFAP5, RRAD, RPS29, KLRF1, MBOAT7, S100A9, SNAPC1, TMEM14C, NT5E, SH3KBP1, RBPJ, ASS1, CSF3R, ITGB2, MRC2, DSC2, SMIM14, HLA-A, SYNPO2, PRPF38B, SMAGP, ARL3, XCL2, GNPTAB, IRF7, SERPINA1, CLN8, CD63, RAMP3, UPF2, CTTNBP2, SCARB2, ZFTRAF1, IL7R, DMAC1, SNTB2, FKBP2, EDN1, LYAR, HEXA, MT1X, PXDC1, ANGPT2, CAMTA1, ACTN1, AKR1B1, CD200, RGL2, TMEM98, ACAP1, AP3S1, TDRD3, FN1, NUCB1, TIMP1, NDRG2, CASP1, ARPC3, CTSL, VCL, CALD1, PDLIM4, SPOCK2, FXR1, CYBRD1, MPZL1, GLT8D1, STX7, ANGPT1, CD44, PCOLCE2, ATP1A1, KIF2A, CUX1, OSBPL1A, ALOX5, EIF4A3, CCN5, CLIC3, MFSD12, AKT3, ALOX5AP, TUBA1C, ABCA8, MFSD1, RB1, ADH5, LYZ, RHBDD2, MLPH, BACH1, SGCA, VAMP3, MYCT1, SMS, APOBEC3G, ILK, ATOX1, FOXO3, KRT19, STK4, RHEX, TUBA4A, NRARP, CDH5, NDN, LTBP2, LTC4S, STMN1, EPB41L2, CRK, PXK, DNAJC3, CKLF, FCHO2, PCOLCE, SMIM10, DAAM1, PPFIBP1, ATP6V0B, ZNF385D, TGFBR2, DMD, PRKG1, GPR65, GSTM3, MOB2, ARL4A, PERP, TASL, SASH1, SDC2, LY86, PRRX1, HMGN3, TCEAL8, TIPARP, KCTD12, RNF130, COXFA4L2, PDXK, PYHIN1, TMEM88, PCYOX1, RHOJ, STX3, TFEC, BAD, TSPO, RGCC, RAI14, ARHGEF12, CCL4, CMC1, RTL8A, CYTIP, CDH11, BASP1, TESC, SCCPDH, MYL9, LYN, SERPINF1, ABRACL, LCP2, EBPL, IFIT3, SGK3, SFT2D1, PTPN1, JUN, RAC2, DNAJC10, ABHD12, SLC18A2, F13A1, CPA3, MRGPRF, SELENOW, RAB11A, MS4A1, BCAM, DOK2, CST3, PDLIM2, FILIP1, CLIC2, M6PR, PDGFRA, TNFRSF11B, SLC44A1, KLRB1, FILIP1L, ACER3, SHC1, SSBP2, HYAL2, S100A8, ELK3, FBLN5, SRPRB, DMXL2, ATP2B1, NFYB, DUSP2, C3AR1, CNN2, UBA2, OMD, CCDC69, CDK2AP2, IFT57, CXCL2, CD2, COMMD9, HOPX, SYNE2, NR4A3, EVI5, ITGA5, FYN, TET2, RGS13, NDRG1, TPBG, PAWR, VIM, SRD5A3, PROCR, ANKH, CD3E, COLEC12, CD69, STEAP1, MTSS1, CYSTM1, KYNU, ATP6V0A2, LAX1, TERF2IP, STK17B, PGK1, CD7, ARL2, VCAN, COL14A1, CALCRL, SDF2L1, ATP13A3, ARHGEF6, PCBD1, ADCYAP1, MAFB, IFT43, CFI, ADAP2, CTNNBL1, BRD2, CAPG, HMGB2, TNF, CAV1, HABP4, SMARCB1, NPC2, CD33, PRCP, CNTNAP3B, TBXAS1, GMFG, MAPKAPK3, NT5DC1, CD74, CTSD, TPSD1, CXCL12, INMT, DOCK9, TSPAN18, UGDH, DRAM1, PHACTR2, ESAM, TPP1, CCDC50, MGLL, CCDC85B, TGM2, RGS1, NFIC, S100A16, ENAH, GUK1, JAML, GNLY, FDX1, ITGB5, APP, BCAT1, RPSA, CKAP4, HPGDS, LITAF, CD3G, RPL23, TENT5A, KANK2, TSNAX, PYGL, IFITM1, ADISSP, LTBP3, ADD3, PROS1, ITPRIPL2, PLEC, SERPINB11, GTF2B, CACUL1, CSF2RA, PREX2, BANK1, PTTG1IP, NSD3, KANK3, IL33R, MYH11, S1PR1, BICC1, C12orf75, VKORC1, BGN, CHPF, RAB8B, COPZ2, TMEM87A, SYAP1, PLAUR, SESTD1, TXNDC15, FER, GNAQ, MANF, TWF2, HSPB6, RIPK2, CLEC4A, COL21A1, YWHAE, BMPR2, KLF2, EFNB2, CCND1, CD163, GLA, TMIGD2, PRSS23, PDGFA, RUNX3, ABI3BP, PPT1, DOCK8, PRNP, ARHGAP29, MAFF, CD2AP, THEMIS2, NUDT14, VWA1, AOAH, ACVRL1, IDI1, ARHGAP10, NET1, GAA, RAB31, RASL11A, FAM110D, SOX18, TRIOBP, FAM107B, BATF, SH3BGR, TACC1, ELF1, CEP170, NCR3, PHLDA1, MPG, GLG1, CPNE2, ELK4, MMRN2, PDE4B, LCP1, MARCKSL1, LPAR6, S100A13, PRDX6, NFAT5, COX17, ARF6, PIGT, PSAP, DST, CD40, COL6A3, EVA1C, CTSZ, MGST3, SPP1, ZEB1, SPTBN1, SRPX, USF2, RNASE1, EPC1, SGCB, HCFC1R1, PLGRKT, TSPAN7, EREG, CD83, NDUFB7, GZMB, ERG, EMILIN1, AP1S2, LIFR, HSPG2, NUCKS1, GSN, SLK, MTMR14, MTUS1, BTG3, SOD2, PLPP1, EMCN, NECTIN2, PPP2R5C, CYB5R3, MAT2A, IRAK1, AIF1, PYCARD, ETS2, ACTA2, TWSG1, PFN2, CD82, ATF6, SLC26A2, DESI2, IL1RN, FMOD, SEC31A, SINHCAF, RRAS, IGFBP2, ITGAX, TMEM176A, SPINT2, ARRB2, PKIG, ETS1, ADAMTS1, FLYWCH2, GSTP1, EFHD1, CAMK1, PRXL2A, DSTN, GATA3, PHPT1, GMDS, BTG1, GLT8D2, IL1B, BUB3, SIRPA, EPSTI1, INPP1, ADI1, FBLIM1, CD79A, GIMAP8, OTULINL, SKIL, RBP7, OXR1, TNXB, RSBN1, MORF4L2, GZMM, EMP2, FERMT2, DUSP14, NDUFC1, OLFML2B, CD96, EPHX1, MFGE8, CCL5, WARS1, CNPY3, ZNF580, IRAG1, YPEL5, PPP1R12A, SCRG1, PTMS, LHFPL6, TLR2, MAP1B, DIPK1B, GABARAPL1, CYBB, MPP1, ZNF358, S100A10, RNF13, CLEC2D, GADD45A, NIBAN1, GPR183, SARAF, SPG21, LIPA, C3, BMX, NOTCH3, LDOC1, LTBR, STAB1, SERPINH1, CD151, IRF8, ID2, PCDH7, TMT1A, ITGA1, METRN, LMO7, PRF1, GEM, LIMS1, PLN, SOCS2, OS9, SGCE, ADAMTS9, NFKBID, TMEM167A, TMEM43, C5orf24, SERPINB1, RGS11, TBC1D10C, SEPTIN6, SPART, RAMP1, AQP1, PTGER4, P4HA1, TPSB2, FAM167B, RPS6KA5, CZIB, ZNF704, BOD1, MAP4, TAX1BP3, TNFRSF18, SSPN, DEXI, SORBS2, C5orf15, CSF1, CSRP2, ADA2, LEPR, NSMCE1, ATP6V1F, PPM1K, FAP, FTL, FAM241A, AXL, NUAK1, GZMA, PIK3R1, CLDN5, SCAMP2, ACSL1, DRAM2, AKAP12, ECM1, IPO11, PTPN12, LAMP2, TXK, EIF4E2, CLDND1, CTSS, LTB, MPZL2, ANPEP, GPSM3, HSBP1, HES1, RARRES1, NANS, SPTLC2, ASAP2, PTK2, PHACTR1, MFAP2, TPI1, MCTP1, TYMP, COL15A1, NKG7, INAFM1, MAP3K20, CORO1C, SGK1, CARHSP1, BNIP3L, RESF1, TMED7, ABLIM1, MBP, HDGFL3, COL5A2, VWF, CD320, ITGB4, ANXA5, ISG20, ESD, IFITM3, CCDC80, VWA5A, PEBP1, PTPN18, MYLK, MEF2C, RGS21, ATP6V0A1, FHL1, TMOD3, PPP1R14A, PTGR1, CD59, SNX21, KDELR2, RNASEH2C, ATL3, HAPLN3, TMEM45A, PIP4K2A, MARCKS, SEPTIN10, IFNGR1, ZNF331, CAVIN2, AHI1, DBN1, UBAC1, CCND2, SULF2, ETF1, SMCHD1, CLU, AKIRIN1, IL18R1, PIK3C2A, SKAP2, KCNMB1, CPPED1, SPARCL1, TPD52L1, LAMB1, NUP214, RAB20, C1QL4, FBLN2, GASK1B, CASP8, PFKFB3, RALB, CNIH1, PCGF2, CTSB, TMA16, CXCR4, SFRP4, SCN1B, EEA1, SERPINE2, PPIC, CTNNAL1, ADGRE5, GRAP2, MGP, BIRC3, AREG, FUCA1, ARHGDIB, APOD, GULP1, POSTN, RASSF5, COX7A1, ING2, PGRMC1, SP140, PHACTR4, SKAP1, PAM, CTNNA1, PHLDA2, CXCL16, ITM2B, TCF4, ROCK2, TSPAN3, ANXA2, NRN1, FOSB, ABHD17A, AP2S1, DUSP21, RAB13, PDGFRB, MINDY2, ITGB1, CMIP, RRAGA, C1R, GIMAP4, DBI, RPGR, IL2RG, IL6ST, FBP1, ANP32E, GSTO1, TFDP2, ENDOD1, KRT81, KDELR1, SIL1, IGFBP7, RASSF8, MDK, UCHL3, DEPP1, OLFML1, PECAM1, METRNL, ARHGAP18, CDC42SE1, SLC39A7, NOP58, LRP1, OAT, EVL, RTL8C, HSPA5, RIT1, COL4A2, TNFAIP3, RABGAP1, MYH9, IGSF6, CSTB, PRDM6, DTNBP1, ALDH2, LRP10, TFPI, MYO1D, FMO2, MGAT1, PRPSAP1, RCAN2, TNS2, NHERF2, PSMB9, PTGIS, SLC11A1, GPRC5C, PMAIP1, TINAGL1, TRIP6, PDLIM5, HIPK3, IL18, PNKD, SLC7A7, GOLIM4, ECRG4, TNFRSF12A, SMOC2, ITGBL1, ATP6V1B2, PGLS, ERLEC1, GNS, HACD4, SLAMF8, FOXC2, REL, RHOB, MCAM, GLRX, FLNB, NCOA7, DSE, CSF1R, OGFRL1, RIN2, MYO1F, FIBIN, TSTD1, NINJ1, WASL, SPI1, GPAA1, NUBP1, TNFAIP8, SMAD1, DDAH2, IL3RA, PTPRC, PON2, GZF1, BLK, MRPL17, SUGCT, IGFBP4, PDCD4, CYP1B1, TGFBI, STXBP6, HSD17B4, LEPROTL1, BST2, SNX18, TREM1, PKM, PLAAT4, PLEKHA5, CPED1, IFT22, RRBP1, PLXND1, ARL11, OLFML3, HLA-DRB1, C1orf162, PLTP, CST7, GCSH, TUSC1, ZFP36L2, RNPEP, CTTN, MRC1, SDF4, RASSF9, EPAS1, AFDN, MS4A7, PDGFD, CHID1, ASPN, HEY2, EHD2, FCGR3A, FGL2, HSD17B12, MAP4K5, MMRN1, PLEKHO1, CREG1, S100A11, TMEM70, COMT, PRRX2, FPR3, CLIC4, LMOD1, SH3D19, SMAD5, INSIG1, DCN, TSC22D3, HIGD1A, AKR1C2, TNFRSF1B, MRTFB, PMEPA1, CLPP, TNS1, EPHB4, SUN1, AK2, MAP7D3, ARMCX3, ITPRID2, EGR1, GUSB, CITED2, CCDC6, RGS10, NFE2L1, RAB11FIP1, CXCL3, ME2, HLA-DQA1, FOXP1, GBP5, FGR, STK17A, MANSC1, ARHGEF1, SNRK, UPP1, THBS2, CYB5R4, DHRS9, TMEM9, CIMAP1B, CCL3, CD86, ZFAND5, NOSTRIN, COXFA4, FPR1, TNFRSF1A, THRA, LAPTM4B, OAZ1, PALLD, CD302, MFAP4, NME3, OPTN, RHOF, ADIRF, GADD45B, YIF1A, MCOLN1, IL34, REXO2, WDR45, PLVAP, PTPN4, SEC63, KLRD1, CISD1, FCMR, CRIP2, SPARC, NNMT, ADH1B, FOXC1, OGN, MAP1A, CHMP1B, FOSL2, FGF7, VPREB3, ISLR, HLA-C, LSP1, RNF213, SLCO2B1, CPE, JAG1, KBTBD2, CD24, CAT, UBE2S, ADAM28, TOB1, TCEA3, RAP2B, LGALS9, RNASET2, NFKBIA, VASN, NCF2, TNFRSF13C, COPRS, ARL1, SELENBP1, IGFBP6, NBL1, FAM229B, CANX, CDH13, TUBB6, UTP11, CD9, HCLS1, GXYLT2, USP53, PIK3IP1, CMTM6, DAP, GOLGA2, GIMAP1, PPP3CA, DYNC1LI2, FKBP1A, PPP1R12B, CYFIP1, PI16, FCER1G, PARVA, KDM6B, CYBA, ADIPOR1, RNASE11, CFL2, BEX4, ZNF385A, SEPTIN4, GPR137B, STX11, RCN1, TNFSF9, NEXN, DNAJB1, MBNL2, TNFRSF13B, AKR1C1, TM4SF1, SLC16A10, NPTN, QKI, FBLN1, GNB4, LTBP1, DLC1, CD34, FOLR2, VCAM1, ARID5B, FNBP1, ERRFI1, MRPS6, TCEAL2, COL6A1, SLC29A1, TMEM106C, ACP5, CYB5A, POU2F2, HSPA1A, CTNNB1, LMO2, GNG11, FERMT3, ITGA11, CTTNBP2NL, NR4A1, EVI2B, HDC, SELP, ZNF503, LAP3, DNASE2, PTAFR, CD27, ISCU, SRSF7, COPS8, AGFG1, SWAP70, LGMN, USO1, C11orf96, RALGPS2, CRYBG1, STC1, FNIP2, GPX3, RHOG, SOX17, CTHRC1, SLIT2, HLA-DMB, ATF5, SLMAP, ARF4, NFIB, BCAP29, ITGA8, RASGEF1B, ZBTB20, PDLIM3

Column: Table1.xlsx-TableS2-Unnamed_7
Genes (1994): PGK1, FN1, FKBP15, GIMAP8, PPP1R14A, YBX3, PDE1A, FNIP2, DNAJC10, PMEPA1, PDGFRB, ATP6V1F, ATP6V0A2, CCR7, SYNRG, CD247, DST, ADD3, CYB5R1, RBM38, CCDC88A, RGS16, RHOB, RHOJ, ZFYVE21, CNPY3, ATF3, RASGEF1B, NHERF2, PCGF2, SLIT3, PTPRM, PECAM1, ATP2B1, APOE, ZFYVE16, FGL2, BCAP29, GAMT, LRRFIP2, GULP1, ACAT1, ZFAND5, DPT, LILRB1, REXO2, FLNB, HSBP1, RBFOX2, ACAP1, ASGR1, GLG1, SEC14L1, PDCD4, ACKR1, SSPN, PMAIP1, ACTG2, ENTPD1, LILRB4, NLRP3, KYNU, SLCO2A1, ATP13A3, SOX17, GRN, SERPINH1, NPTN, CD86, IL1RN, LRRC25, FOSB, CTTNBP2NL, SYK, SEPTIN10, ZEB1, SGCB, FAM241A, SMARCB1, SP140, PPM1K, EIF4E2, LGALS1, RIN2, RHOF, MATK, EFNA1, IFITM1, ETV6, TNIK, MAP1A, PXDC1, ITGA8, OLFML3, S100A13, PLSCR1, MTSS1, CTTNBP2, MT1E, SPNS2, CD24, IGFBP2, ASAP2, C5orf24, FBP1, EPSTI1, MXD1, TSHZ2, FNBP1, TGFBI, DTWD1, CD302, KANK3, CLN5, SEPTIN6, TMEM167A, TRMT1, LST1, IFT22, BAG3, TCEAL2, PODXL, RCN3, WAS, AREG, HLA-DMB, SLBP, PREX2, CDH5, ITGB5, CRYAB, DESI2, HHEX, RBM47, SH3KBP1, SVIL, ARID5A, TSC22D1, VMA21, TNXB, NIBAN1, SIL1, IGSF6, ABCA8, COL6A3, CERCAM, CTTN, IGFBP7, LXN, KDELR2, IRF8, NET1, TCEAL3, HSPA1A, ARHGAP26, ARF4, PLSCR4, ATG3, ITPRIPL2, CD79A, SKAP1, ITM2B, RRAD, POSTN, SDF2L1, TSPAN18, TIMP2, FOLR2, NRP2, DRAM1, PLPP1, MPP1, GALK1, HSD17B12, CNOT6L, SMOC2, KRT19, CAVIN3, IL6ST, METRN, PTGR1, COL4A2, FCN1, CD33, PRPSAP1, PDGFA, TTLL7, BIN2, FKBP10, RGS3, LTC4S, OSBPL1A, AOC3, EVL, NUCKS1, PRKG1, PTPRE, MAPK1, MYL6B, ISG20, PTPN18, TINAGL1, TNS1, GNG12, GPNMB, TMEM106C, RPS27L, NAAA, CPE, BDH2, SLC44A1, ZNF503, CNRIP1, IL18, ITPRID2, PROS1, TIMP3, FOSL2, AKT3, ADAM15, CD55, CSNK1D, CCND1, CD36, TCF7L2, OLFML2B, PINK1, RNF19A, COL8A1, DSE, RNF144B, SERPINB6, CTSB, JPT1, HYAL2, DPYSL3, SGCE, SNRK, AZIN1, GADD45A, BGN, ARL4A, HTRA1, RHEX, PIK3R1, ALDH1A1, PLEC, APBB1IP, RUNX1, ICAM3, PTPRC, MYLK, PI16, PRAF2, HLA-DMA, TWF2, MAP3K11, ZNF385D, FNDC3B, MEDAG, PARP1, VASN, SNAPC1, COL21A1, SOX18, ERRFI1, BATF, PILRA, BCKDK, TALDO1, AFDN, CD81, SLC18A2, TMEM255B, TBC1D10C, PLAGL1, OGFRL1, ACADVL, C11orf96, CUX1, CAV1, CTSK, AXL, LSP1, MAP1B, DSTN, NCOA7, FAM229B, VCL, TXNIP, RTL8A, LPCAT2, FIBIN, IL2RB, ITGA10, ERLEC1, GPCPD1, EMB, PAWR, ID1, DYNC1I2, FTL, NUCB2, SLC31A2, CAMK1, TERF2IP, GADD45B, ADAMTS1, ARL3, ABHD17A, NT5E, BANK1, CPNE8, SLMAP, KLF4, HOPX, S100A16, CTSL, TRAT1, FKBP1A, RPS27, IFT57, CDC50A, LIMCH1, ANPEP, AEBP1, VAMP8, LAT, EI24, SGK1, TET2, BID, RASIP1, NSMCE1, SLC16A3, RARRES1, ACSL3, CYBA, SINHCAF, FEZ2, PTMS, APP, HCFC1R1, RHBDD2, SASH1, RGS10, C16orf54, CYRIB, LAPTM4B, TUSC1, ADIPOR1, LCK, ITM2A, RAC2, CXCL2, SMCHD1, S100A9, PARVA, CFL2, SLC45A3, GLIPR2, LEPR, CCDC80, ADISSP, RAB32, ECM1, RUNX3, HSD17B4, MYL6, CPXM2, MMP23B, AIG1, MPEG1, ITM2C, SARAF, GXYLT2, NUDT4, PRCP, PLPP3, COL18A1, ICAM1, ARL8B, ASPN, FBN1, KRT81, PLN, C1S, VWA1, ACSL1, AKR1C2, PDLIM5, LMO7, TPSAB1, NES, MS4A4A, BOD1, AGFG1, TPD52L1, LAMP2, IRAK3, SMIM3, CAMTA1, ARMCX3, CCN5, NFIA, IRAG1, NANS, GLRX, SP110, CSRP2, DTNBP1, ATP6AP1, CDKN1C, HIPK3, CSF2RA, PDGFRA, FUCA2, SULF1, SRSF7, CDKN1B, RCAN2, PPP1R12A, LCP1, ADGRE5, MAGED2, CYBB, ECRG4, HEXB, RGS2, FOXO3, MMRN2, PLEKHM2, PTN, XCL2, PIP4P2, PRRX1, MRPL32, SPATS2L, REL, LIF, LMAN1, HDLBP, LRRC17, SEC31A, IGFBP4, TPBG, HEG1, LAMTOR2, C9orf72, NDN, RAB31, ZBTB16, CLIC4, PERP, BCL11A, SPRY1, H3-3A, SNX2, ADAM9, CDH13, ARHGAP18, TMEM43, YWHAE, SCN1B, CD200, PSMB5, ADGRL4, TGFB1, SELENBP1, EREG, C3, UNC93B1, RBPMS, LAIR1, PLGRKT, STX6, CDK2AP2, PHLDA1, PKIG, AKIRIN1, GEM, ADAMTS9, ZBTB20, EPHB4, MPZL2, FLNA, TFRC, CXCL12, LTBR, RHOQ, CD2, ACOT9, CYSTM1, LILRB3, SYNE2, IRAK1, GARRE1, ZNF385A, LEPROT, EZR, BLK, RNF149, C9orf78, FAM107B, CD3G, TJP1, KLRD1, DAAM1, GK, EIF4EBP1, EXOSC8, FER, NRGN, APOD, ARHGAP29, ARHGAP24, PON2, CD63, SLA, BLVRB, BCL2, C1QA, CTSS, NUDT16, BEX4, LHFPL6, DOCK9, PLVAP, TRIOBP, CORO1B, SH3BP5, CFH, PAK1, NEDD9, GASK1B, GRAP2, EPC1, TNFRSF1A, CD83, SDCBP, EMILIN2, GNS, WARS1, LAPTM4A, TGFBR2, HSP90B1, TMEM243, HDGFL3, MDK, CEBPB, NAA10, ME2, AHCYL1, IQGAP2, CRIM1, TMEM14A, LEO1, PTPN6, TNFSF13B, PDLIM2, COL6A2, VKORC1, EML4, S100A8, RCSD1, FHL2, ABCA6, YIF1A, RAI14, CST7, TYROBP, FAM167B, FGR, CTSH, SORBS2, BASP1, CCND2, MXI1, PGRMC1, CLEC14A, CASP1, C21orf91, NUMB, EPB41L3, TFEC, SERPINB1, ADGRE2, HIF1A, MFAP5, FERMT3, GSN, RPL36AL, TAF1D, KDM6B, TLN1, ITGA5, SMAP2, CHPF, CSTA, RIPOR2, SLC16A10, THBD, IRF1, NUBP1, PPFIBP1, YIPF2, ELK4, ATF6, NENF, ARID5B, ID4, DNASE2, PFKFB3, SLC40A1, TYMP, PTGER4, KIT, TRIM47, CLDN5, COXFA4L2, PPIF, CYTIP, UBA2, SERPING1, CEP170, LMCD1, RPS29, COL1A2, MOB2, SHTN1, RNF130, UAP1, RAB10, PPP1CB, ADH5, SHC1, CAVIN1, PLXDC2, COL5A2, G3BP2, MRC1, ARL2, LGALS3, TXNDC15, S1PR1, TSPO, TMEM98, RND3, ADIRF, MZT2A, CYB5A, CD9, CP, MFSD12, PDE4B, ZNF704, ACTN1, FCGRT, BTK, FADS3, WTIP, TEK, SPG21, PMP22, TNFRSF12A, FUCA1, ANG, STEAP1, CIMAP1B, LY86, ANKRD28, CLPP, NAGA, SWAP70, TNFRSF11B, PLTP, TRAF3IP3, CD44, BST2, ALOX5AP, GSTO1, NPDC1, ECSCR, UBE2S, GPR146, PFN2, CSGALNACT1, MX2, SULF2, PRDX6, LPAR6, HDDC2, ANGPT2, ATL3, PTGS2, SRD5A3, RTL8C, KIAA0930, SLFN5, PPT1, PLEKHO1, LAMB1, MMP2, TUBA1C, GNG11, JDP2, MAP4K5, GZMK, RUNX1T1, JAM2, DUSP6, SELL, C2CD4B, GUCY1A1, NQO2, AAMDC, NSD3, RALA, APLP2, ANXA5, CYTH4, PARVB, USP53, PHPT1, GZMA, MGLL, NABP1, FYN, IFNGR1, TPST2, ROBO4, PPP3CA, PNKD, GGT5, SLIT2, BCL2A1, C5AR1, CTNNBL1, ZNRF1, THBS2, ENDOD1, DEPP1, SLC26A2, GMFG, CPNE2, ASPH, TNFRSF13B, SLAMF8, GNPTG, PPIC, PROCR, EFEMP2, CDH11, CARD16, EDIL3, NR4A3, ABHD5, EMCN, PDLIM7, CRIP1, CD96, PLCG2, PTGIS, PRDM6, SRA1, CYB5R4, CYYR1, TMT1A, STK17A, IL34, CDC42EP5, STXBP6, RSBN1, ADAM28, FABP5, PRDM1, HACD3, GBP5, ASAH1, CKB, BTG2, SLC15A3, HEXA, CLDND1, LIFR, SLPI, MPG, CRTAP, ITGB2, MBOAT7, CALD1, RAMP1, CD59, CYRIA, MYO1D, TMEM87A, GCC2, FGFR1, MTUS1, ORAI1, RRAGA, RGL2, OGN, P4HA2, FBLN2, GNG5, DMXL2, PLA2G7, HERC2, MCTP1, KIFAP3, SH2D1A, FYB1, RAB11A, ACER3, UGDH, MAPK6, SKAP2, STOM, TLE5, GLT8D2, MSRB2, PYGL, CCDC69, CHID1, RASA4, CHPT1, NCKAP1, SNX18, GATA2, ZEB2, CPED1, PLAUR, GMDS, GPR183, PLEKHA4, FMO2, TMEM45A, FBLN5, NOP58, JUN, HSPH1, NDUFS4, POU2F2, PRXL2A, GAS1, EGR1, TMED5, PHACTR2, TFDP2, PPP1R15A, LOXL1, HDC, OSBPL8, H2AJ, FOXP1, CLTC, CTNNA1, KLF2, MYCT1, UCP2, GUK1, COXFA4, NCR3, ITGBL1, SGCA, VEGFA, SOCS3, ARPC5L, BEX3, DPYSL2, DUSP5, CD70, SOCS1, C12orf75, TRIP6, PDLIM3, SMIM14, PXK, ROCK2, IL33R, CPPED1, C1orf162, CCDC85B, FZD4, SRGN, SAMSN1, EFHD1, MBD4, TPM2, ARHGAP21, RAMP2, CZIB, LMOD1, MAT2A, LIPA, RNASET2, EIF4A3, HLA-DRB1, ITPR2, CARHSP1, NDRG2, NT5C3B, DIPK2B, CD3D, TWIST1, GTF2B, CTDSPL, ATF5, RGCC, RRAS, AKAP12, PCDH7, TMEM88, KLRG1, ALCAM, DOK2, EMP1, GIMAP4, GOLM2, EFNB2, MORF4L2, FCGR2B, ACP5, SPTBN1, LDB2, PEA15, PCOLCE, TDRD3, HCLS1, C1GALT1C1, TMA16, UPP1, RGS1, KBTBD2, DCTN2, HACD4, ALDH2, MAGEH1, LAMB2, METRNL, EPB41L2, CORO1C, OTULINL, ABHD12, CXCL16, OS9, ACKR3, TBXAS1, HLA-DPB1, INAFM1, CTNNAL1, COX17, LYL1, SPARC, OAS1, STAB1, TSPYL1, BRI3, AK2, PIP4K2A, IL33, GNPTAB, PAM, CD52, CSF1R, AKR1A1, ITGA4, NCOA4, JAM3, MNDA, HLA-DPA1, USF2, BLVRA, PHACTR4, P2RY13, LAPTM5, PAG1, SFT2D1, LUZP1, CCDC3, CALU, UBALD2, FBLN1, CRK, LYZ, HNMT, ILK, MACROH2A1, RGS5, STX3, ARRB2, JAG1, ACVRL1, RFK, RHOH, HCST, VSIG4, CCN1, LIMS1, ABI3BP, KDELR1, PID1, KCNMA1, RSU1, RBMS3, CACUL1, MANSC1, COL15A1, ACTN4, F3, KIF2A, NFIC, LGALS9, PBXIP1, MT1M, FXYD1, HLA-DQA1, NUDT14, IDI1, LYSET, TXK, LRMDA, CRYBG3, DBN1, RNF13, PDLIM1, KTN1, AHR, TCIRG1, C1QTNF2, MAFF, DNAJB9, CD40, CXCR4, MS4A2, CCL2, SYNPO2, HES1, SLC29A1, TPSD1, ATP1B3, ADAM17, IL1R1, IFI30, EGFL7, ECE1, GNLY, EIF1AY, AR, AIF1, AGT, VAMP3, CISD2, HCK, TLR2, HERPUD1, KLRB1, GZF1, FHL1, DYNC1LI2, EVA1C, DKK3, ANXA2, CD7, FXR1, C1QB, NAGK, ARHGEF1, RALB, CLEC2B, GPSM3, MYO9B, TSPAN4, ID2, UTP11, NCKAP1L, HMGB2, CNN2, MAP7D3, AHI1, TFG, EBPL, CD84, LDAF1, CIAO2A, C1orf54, SPINT2, VAMP5, COPZ2, AKR1B1, PODN, OLFML1, SNX10, SEC63, CRBN, GUSB, DUSP14, SELENOP, IFIT3, CD2AP, CCDC6, GIMAP7, ARL1, IGFBP6, CMC1, MAP9, MARCKSL1, RNF181, COMT, CMTM6, LGALS3BP, A2M, CPA3, CDC42SE2, AKAP13, MYO1F, CLN8, HSPB1, STXBP2, RPSA, WASL, SELENOM, CMIP, CAV2, NR4A2, SPIB, CCND3, SNX29, CD151, AAK1, TPP1, NUAK1, PTGS1, CPM, ATOX1, QKI, PTPRB, GABARAPL1, RAB11FIP1, MYH10, CCL3L1, ATP6V1B2, AKR1C3, GNPDA1, TNFAIP2, VPREB3, RSRP1, HBEGF, DNAJC3, PPP2CB, SLC7A7, TNFSF14, DDAH2, DMD, MBNL2, CTSA, ARPC5, ACTA2, RAB20, NFYB, PTTG1IP, MLPH, PGLS, MYL9, MFAP4, RBPJ, GIMAP1, CD4, SNTB2, INSIG1, COMMD9, SCRG1, TIPARP, SPARCL1, NFIB, PLD3, ARHGEF12, SFRP4, BHLHE40, KLRC1, CCL3, TACC1, IL10RA, ACSL4, S100A11, TMEM47, ID3, MAOB, MS4A7, APOC1, F13A1, SRPRB, CCL14, MGAT1, ITGB1, MXRA8, SCPEP1, NDUFB7, HLA-A, CDO1, FKBP2, PRNP, MSR1, LY96, MCUB, PRPF38B, GPRC5C, ANTXR1, RAB34, TNF, RNASE6, NPC2, APOLD1, FCRLA, PABPC4, EVI5, EEA1, TAGLN, PLIN3, DNAJB1, DLC1, HAVCR2, MAP3K8, MANF, COBLL1, LILRB2, EMP2, PIGT, CD320, SYAP1, LTBP4, NT5DC1, NFKBID, FCER1G, PHLDA2, FNBP1L, RALGPS2, DDIT4, SKIL, TREM2, SMAD1, BNIP3L, MMRN1, RRBP1, FPR1, CD53, ITGA6, CTSW, MGST1, A4GALT, PHACTR1, PLIN2, STMN1, NPL, CCDC50, RNF125, FERMT2, IL3RA, GIMAP6, PITPNA, HEBP1, SYNE1, STX7, C1QC, PLS3, PGM5, EPS8, TANK, RHOC, IL18R1, RHOG, NAPRT, SMIM10, OPTN, NRARP, MAFB, HOMER3, P4HTM, SPOCK2, GPR34, ENAH, SLC25A4, MGST3, LTB, PDGFD, MGP, KDELR3, DNAJB4, RAPGEF5, SAMD3, FBXO32, CPQ, VCAM1, RNF213, SLC11A1, AOPEP, PPP1R2, MYH9, PRSS23, SAV1, TMEM176A, MS4A1, TUBA4A, NME3, HLA-C, FLYWCH2, PCOLCE2, TMEM9, DUSP2, PYCARD, FTH1, JAML, F10, CD27, BCAM, CKAP4, CPEB4, CSF3R, BACE2, MRGPRF, GNA13, PYHIN1, CDC42SE1, NAIP, SMS, CSTB, SAT1, FKBP7, LAP3, GATA6, DAP, EMILIN1, ADGRF5, CEBPD, FAM110D, BICC1, TMED3, FGF7, ADH1B, PTK2, GATA3, ZFTRAF1, GZMB, TPM1, CD79B, APOBEC3G, RNPEP, NINJ1, DCN, NFE2L1, PLAAT3, RAB13, PHLDA3, CFI, CD68, TSTD1, LTBP1, INHBA, SLK, COL3A1, CTHRC1, BIRC3, HSPA5, KLF13, UBAC1, MT2A, CYB5R3, CLU, RAB27B, PLK3, MAP1LC3A, M6PR, MARCKS, KRT86, GLUL, ADRB2, LDOC1, CNN3, CLIC2, TFPI, CRYBG1, LARP6, FLT1, RAB5C, CYBRD1, STC1, LAMC1, IRF7, CALCRL, VCAN, NCF2, MSRB3, BTG3, BCAT1, COPRS, TPSB2, RBP7, MVB12A, LIMD2, ARHGEF6, BMPR2, C1R, MAPKAPK3, NUP214, CNIH1, SNN, PDE5A, EVA1B, MFGE8, HLA-F, LACTB, PSMB9, REEP3, CLIC3, YPEL5, BMX, NME4, PCBD1, CST3, PIK3C2A, CNTNAP3B, TSPAN7, SYTL3, CCL5, COL14A1, ITGB4, CXCL8, MAPK3, OLR1, ARF6, COXFA4L3, NUPR1, C3AR1, AKR1C1, SMAGP, GSTP1, FSTL1, LEPROTL1, SDS, JMJD8, MCOLN1, TMEM273, LITAF, AK3, TOB1, ADCYAP1, PPP2R5C, TGFB1I1, IL32, AP3S1, GPAA1, CORO1A, SNX9, RCN1, BAD, XCL1, ERO1A, DMAC1, ANP32E, PLBD1, IL2RG, MINDY2, MKNK1, TIE1, F2R, CNDP2, CXCL3, FUOM, FCHO2, AOAH, PLEK, ODC1, EHD2, CCR1, RASSF4, SCOC, MGST2, CHST12, CIBAR1, GNB4, RPS3, RNF11, S100A6, MALL, IGFBP3, MRTFB, ARHGAP10, TGFBR3, CLEC7A, MXRA7, TREM1, WDR45, SQSTM1, PTPN4, FKBP9, SLC41A3, HEY2, TCEA3, SMAD5, SMYD3, BTG1, SFRP2, KLRF1, SEPTIN1, THEMIS2, RPL23, STK17B, CYLD, MT1X, VAT1, STK4, VWA5A, UPF2, LAMA4, PTPN7, S100A10, OAT, NCF1, CBR1, SUN1, MEF2C, ATP6V0A1, HES4, APMAP, LRP10, RASL11A, LDHB, ESAM, SNCG, NEXN, SNRPN, WWTR1, HLA-DRB5, ADI1, RNASEH2B, TM4SF1, SLC44A2, TNFSF9, UCHL3, LUM, GRB2, DHRS9, SLC43A2, IFNGR2, SNTA1, PTPN1, ABRACL, GLA, PLEKHB2, MPZL1, SESTD1, NR4A1, TCEAL4, FABP4, SERPINE2, PDXK, PSAP, CSF1, ZFHX3, LTBP3, C5orf15, TAX1BP3, COL1A1, TESC, FCER1A, ATP1A1, EHD4, HYI, TENT5C, KCNMB1, SYNM, IL7R, ARHGDIB, CSRP1, PLAT, IGFBP5, EBF1, NR2F2, ISCU, TCEAL8, PRRX2, MARCO, TSNAX, CCN2, CD93, LTBP2, SOX4, ELK3, CKS1B, HABP4, MAP3K20, PTAFR, RERG, NAMPT, KANK2, NKG7, RDX, C1QTNF1, NOSTRIN, PRDX4, GNA15, FRA10AC1, TPI1, TNFAIP3, ANGPT1, COLGALT1, MAP4, ING2, GCSAML, ABCA1, TSC22D3, CASP8, GCA, NECTIN2, EVI2B, BMP2K, DDR2, NBL1, OAZ1, SLC39A7, SPI1, ISLR, CD74, BLOC1S1, ANKRD12, HPGDS, CTSZ, UBE2F, GRINA, NRN1, LMO2, HSPG2, CD48, TSPAN3, SDF4, PPP1R15B, CD163, BRD2, IKZF1, LAT2, HDAC7, DIPK1B, CCPG1, ATP8B1, EPAS1, SNX7, CD300A, OLFM1, THRA, NOTCH3, RASSF8, HAPLN3, HMGN3, ADPGK, THY1, IFT43, ENO1, FBLIM1, USO1, FOXC2, HPGD, TNS2, HLA-DQB1, PDK4, OMD, EFCAB14, RIT1, TCEA2, RAB8B, NFKBIZ, TMOD3, ELN, OXR1, SLC66A2, GGCT, CD82, SMCO4, FILIP1L, TCEAL1, CLEC4A, ITGAV, RILPL2, TMEM70, LRP1, SCAMP2, C12orf57, SDC2, MRC2, ALOX5, MBP, SERPINA1, FPR3, CRIP2, SOD2, EFHD2, SH3D19, ZNF580, LGMN, LYAR, PLEKHA5, GZMH, DOCK2, VMO1, GNAQ, VEGFB, UBE2D1, SCARB2, MYD88, TCF4, VIM, IER3, ASAP1, NICOL1, P4HA1, CD34, SGK3, ABLIM1, MSX1, IFI27, CREM, COL4A1, TNFAIP1, ICAM2, SSBP2, PDGFRL, NCF4, SAMHD1, PRF1, CNN1, ALAS1, DRAM2, PARVG, ERG, ZFP36L2, GBP4, DIXDC1, TCN2, TMBIM1, FCMR, CD3E, ETF1, FDX1, FCGR1A, NTRK2, CCL4L2, ITGAX, IL13RA1, DEXI, HSPB6, SNX5, GLT8D1, GAA, PEBP1, CDKN2D, FRZB, CD69, PTPN12, MRPL17, RASSF5, GPR137B, LIMS2, CTSD, SORBS3, TGM2, ELF1, RARRES2, NFIX, ENG, GPX3, LYN, STX11, TNFRSF1B, LTA4H, AQP1, FCGR3A, SRPX, VMP1, HLA-DQA2, TAMALIN, CREG1, GJA1, FXYD6, FEZ1, CALHM2, ZNF331, RESF1, RPS6KA5, WDR13, PRDM2, ISYNA1, NNMT, ARPC1A, GCSH, PLAAT4, SLC8A1, YES1, BAZ2B, RASSF9, SH3BGR, TKT, GUCY1B1, UACA, TMEM106B, AP2S1, DSC2, MSRA, SELENOW, CCL4, SRSF6, TUBB6, MYOF, PLXND1, FAM3C, TENT5A, ETS2, MFAP2, NFIL3, C1orf122, CAT, LMO4, CISD1, LMNA, SELENOK, RPGR, TIMP1, PAXX, GOLIM4, NDUFC1, P2RX4, CBX6, DOCK8, GPR65, CKLF, RAMP3, RNASE1, FMOD, CITED2, DPYD, ITGA1, TM4SF18, AP1S2, GPX8, COPS8, FLOT1, OTUD1, ARL4C, SPART, TMEM204, FSCN1, SEPTIN4, ATP6V0D1, SLCO2B1, CYP1B1, RIPK2, RB1, FOXC1, CAPG, ICA1, ANO6, ASS1, ZNF358, ABCD4, LAX1, KCTD12, TASL, CTNNB1, HMOX1, COX7A1, TNFRSF13C, TMEM14C, COLEC12, GSTM3, DBI, RGS13, LPP, TAGAP, DAB2, KLF9, LCP2, PIK3IP1, GZMM, ANXA4, ZC3HAV1, COL6A1, RORA, INMT, BUB3, ARPC3, IFI44L, SPTLC2, GAS6, ECM2, RPL28, PLAC9, APOBEC3C, NRP1, CRTAC1, TMEM176B, MYH11, NFKBIA, EFEMP1, YPEL2, CSGALNACT2, ETS1, TWSG1, SIRPA, SPECC1, FCGR2A, PRELP, EDN1, IL1B, MCAM, GOLGA2, CPVL, PLK2, CD37, FAM114A1, PCYOX1, ATP6V0B, RAP2B, CFD, SUGCT, MOCS2, COPS7A, PKM, BACH1, VWF, TNFRSF18, GINM1, RNASEH2C, PPP1R12B, ELL2, COTL1, PALLD, ADA2, SYNPO, FILIP1, RABGAP1, CHMP1B, MRPS6, LBH, MS4A6A, IPO11, EID1, LIMA1, ARHGAP9, CALB2, PALMD, SORBS1, HIGD1A, NFAT5, OCIAD2, TMED7, HLA-DRA, CLEC2D, TMEM154, CYFIP1, SELP, DHRS3, MFSD1, SOCS2, ADAP2, RHOBTB3, NDRG1, TMIGD2, SOD3, CANX, TNFSF10, RANBP2, SPP1, MTMR14, CD160, NUCB1, VGLL4, FAP, ANKH, IFITM3, CD14, CTSF, INPP1, ANXA1, SYNGR2, CHMP3, TNFAIP8, ATRAID, PDLIM4, ESD, SERPINF1, DUSP23, CAVIN2, EPHX1, MAPRE1, TCEAL9
